Paper: PMC10144708
Gene lists read by software from the paper's tables and supplementary files (Rummagene). Names were converted to human gene symbols, whatever the organism studied; row order is not kept.

Column: pharmaceuticals-16-00578.nxml--Formulation
Caption: to the synthetic membrane. The flux (J) value was 4.99 and 6.54 μg/cm2.h, respectively (**Table 1**)  Composition of desloratadine hydrogel formulations and their characterizationsF1F2F3F4F5F6F7F8F9
Genes (7): ATP5PF F2 F3 F5 F7 F8 F9
